Source: Rummagene, which extracts columns of genes from supplementary tables. Genes are given as human symbols even where the study used another organism, and not in the table's order.

Genes (20): MMP8 CAMP CXCL1 CR2 CXCL3 HSPH1 BCL11A CD55 ACOD1 RND1 S1PR5 XCL1 IL6 TARDBP HPGD CD14 CXCL2 F2 NCR1 FCER2
Column: v1.xml-Table_1-A_Top_10_Differentially_Expressed_Genes

Genes (19): NRIP2 PLSCR1 CD14 FCER2 XCL1 MMP8 TBX21 CD55 ARG2 CRISPLD2 HDC F2 BCL11A EOMES MT1E CXCL3 LCN2 CR2 NCR1
Column: v1.xml-Table_1-Unnamed_2

Genes (17): FCER2 LIPG ASNS RHAG IVNS1ABP HJV MS4A1 BANK1 SAA1 CD55 ARG1 SPP1 P2RY10 GSTT1 PROK2 PTGS2 F2
Column: v1.xml-Table_1-Unnamed_4

Genes (16): TSPAN8 ZC3H15 RPH3AL ATR PRNP OLR1 RHAG GSTT1 SS18 PRPF38B HNRNPDL EPB42 RANBP2 PTGER3 RPL41 TRIM7
Column: v1.xml-Table_1-Unnamed_6

Genes (17): CTSF PTGS2 CCR2 ATG4A FILIP1L EPB42 NQO1 NIPA1 ASNS MGST3 LY6E UROD RHAG SATB1 BACH2 GSTT1 HIVEP3
Column: v1.xml-Table_1-Unnamed_8

Genes (19): RHAG UROD NQO1 FCER2 GSTT1 MGST3 SBK1 HEMGN POU2AF1 IL2RG BACH2 ATG4A CTSF KMT2E LY6E FOXP1 GNS EPB42 ASNS
Column: v1.xml-Table_1-Unnamed_10

Paper: PMC3666582
